Paper: PMC5320554
Gene lists read by software from the paper's tables and supplementary files (Rummagene). Names were converted to human gene symbols, whatever the organism studied; row order is not kept.

Column: srep43165.nxml--Gene
Caption: β-Actin, B2M, HPRT1 and RPLP0. Mitochondrial genes included in the array are outlined in **Table 2**  Mitochondrial MicroArraysGeneTIMM17ATIMM17BTIMM22TIMM23TIMM44TIMM50TIMM8ATIMM8BTIMM9TOOMM20TOMM22TOMM34TOMM40TOMM40LTOMM70ATP53TSPOUCP1UCP2UCP3UXT
Genes (16): BCL2L1 TOMM40 TOMM40L SLC25A10 TIMM17B TIMM44 BBC3 MSTO1 SLC25A25 BNIP3 SLC25A22 SLC25A1 STARD3 SLC25A23 SOD2 RHOT2

Column: srep43165.nxml--Mitochondrial_Genes
Genes (21): BID BCL2L1 IMMP1L HSP90AA1 HSPD1 IMMP2L BBC3 TIMM10B FIS1 CPT1B COX10 CDKN2A DNM1L COX18 AIP BNIP3 AIFM2 CPT2 BAK1 BCL2 GRPEL1

Column: srep43165.nxml--Unnamed_1
Genes (21): MFN2 MTX2 SLC25A13 SLC25A10 MSTO1 SLC25A1 SLC25A14 OPA1 LRPPRC SLC25A16 RHOT2 SH3GLB1 SFN MPV17 NEFL PMAIP1 SLC25A12 RHOT1 MFN1 SLC25A15 MIPEP

Column: srep43165.nxml--Unnamed_2
Genes (20): SLC25A20 SLC25A17 SLC25A21 STARD3 SLC25A4 SLC25A31 SOD1 SLC25A5 SLC25A37 SLC25A3 SLC25A23 SLC25A30 SLC25A2 SLC25A25 SLC25A24 TIMM10 SLC25A22 SLC25A27 SOD2 SLC25A19

Column: srep43165.nxml--Unnamed_3
Genes (20): TOMM22 UCP3 TIMM17B TIMM17A TP53 UCP1 UCP2 TIMM44 TOMM40 TSPO TOMM70 TIMM50 TIMM9 UXT TOMM40L TIMM8A TIMM23 TOMM34 TIMM22 TIMM8B
